Paper: PMC9048069
Gene lists read by software from the paper's tables and supplementary files (Rummagene). Names were converted to human gene symbols, whatever the organism studied; row order is not kept.

Column: mmc8.xls-Sheet0-2000-2021_QIAGEN_All_rights_reserved
Caption: EGFR mutant-expressing cell lines (Figure S2 and Tables S2, S3, S4, S5, S6, and **S7**)  Table S7. Upstream regulators identified by the ingenuity pathway analysis (IPA) of differentially expressed genes from NIH3T3 cells expressing EGFR-DEL1 compared to those expressing empty vector, related to Figure 2
Genes (603): PGF FKBP4 E2F8 DCAF1 NLRP3 DDR1 NREP CEBPA HTATIP2 HDAC3 NCOA2 CITED2 ROR1 GPS2 SCARA3 MAPK9 EPAS1 ADA SPP1 ID3 SCAP CLCN5 RBL1 MAFF ZMIZ2 FOXF1 ACTL6A MXD3 MAPKAPK2 PLAU IFNAR1 SASH1 RTN4 PPIF MAP3K1 PLA2G4A CDON HDAC4 SMAD7 WASHC1 MET APH1A TXNRD1 POU2F1 ACSS2 MEX3A EGLN1 HOXA11 KITLG KRIT1 ICMT MYRF IKBKG ROCK1 OSMR SIN3A EPHA2 GNAQ ITGB1 DCX MBD3 CYB5R4 PLIN1 CKS1B HIPK1 RIPK2 IFI16 ATF4 CDKN2A MYT1 NR3C2 ADAM12 IL17A COL4A3 KLF5 SRF AGPAT1 LDLR DICER1 PPARG FOXF2 CRTAP PRKAA1 KEAP1 TGFBR1 ENG TOPBP1 TLR3 ATF3 IFNL3 HRAS MAT1A FOXO3 FOXM1 RXRB KAT5 TREX1 FUT8 P2RY2 NEK7 NQO2 SULT2B1 NFIC SHARPIN IRF3 MAP3K14 SUPT5H LEP LTBP4 RELA PPARD TSC2 PTX3 IRAK4 ACVRL1 MAP3K8 ADAMTS18 MAPK8 GPR17 RUVBL1 ATP7B NSD2 FOXP3 HOXC8 CCR1 MRTFA MRTFB STIM1 STAT1 RIGI CYP51A1 AGTR1 MEF2D JAK1 PIK3R1 LCK IGF2BP1 TFRC NOS2 FOXD3 RGS4 ACKR2 TGFBR2 PIK3R2 BDKRB1 CHRNA3 ITGAV FOXO4 NRAS CNR1 TICAM1 NR1H3 ADCYAP1 EGR3 DGCR8 AK1 AR SMAD4 IPMK IL10 DYSF MAPK7 LEF1 CBX3 AIP GON4L GFI1 FMO3 IFNLR1 DNMT3A NOX4 NDUFA13 PRMT5 NFATC3 PIM1 FOXO1 PLK3 EGR1 ALDH1A2 MYD88 PRKACA THRA LAMTOR1 HDAC2 SGPP2 BNIP3L TET2 STAT5B CRYAB GPC1 RAC1 DKK1 RNF11 CD38 RORA TP53 SETD2 IL5 CD5L CARM1 VAV2 E2F2 PNPT1 CPT1B THBS1 NFE2L1 NOTCH1 NR1I3 PSMB11 MAFG ARNT EMD LCN2 BRCA1 OGT HOXC6 MTOR NR1H2 PTCH2 NFATC2 CREB1 HSF1 MYC PLAUR WNT7B KLHL40 HOXA4 RHOA USP18 INS MAPK8IP3 ELP3 IKZF1 CTNNB1 ATF7 HTT RHO TRPV4 GNB2 ACTB BCOR FANCC SOX2 WT1 SIX5 GDF9 SMPD1 IFRD1 COP1 KDM1A LIN28A G0S2 EGFR PRKCZ ERN1 SP1 HDAC5 SAMSN1 IL11RA GPER1 GAS2L3 CEBPB EOMES ARNT2 STAT4 NOSTRIN TCF3 PLIN5 LIPE PDE3A GTF2I PRKG1 IL2 LRAT IL1B SMARCB1 IDH1 CERS2 CASR PRKAA2 GNA12 SOX4 INSIG1 ELK1 GLIS2 RBBP8 PML YY1 MCL1 COLEC12 CYP1A1 NELFB HNF4A MLXIP PAX7 EBF1 SMARCA4 INHA HOXA10 IRS1 NAE1 CAV1 OGA PRKAG3 YAP1 C3AR1 FADD GADD45G CCNA2 CDC73 CGA TP73 ARRB1 CD44 FABP5 AQP11 NFE2L2 ATF2 CREBBP PINK1 NR4A1 FGF2 MLX SKI SPRY2 CCND3 ZFHX3 ELOVL5 PTK2 MXD1 ABCB4 ROR2 RXRA IREB2 TNC CDK5 CSF1R PLK1 GNMT CDH5 KLF4 KAT2A ARID1A PA2G4 TAF4 BDKRB2 CGAS RUNX1 BMAL1 PSEN1 TOB1 DES STING1 MSTN NACA HDAC1 USF1 CCND1 VAV3 LATS2 STEAP3 DOCK8 CITED1 ACOX1 S1PR3 FGFR2 RB1 STAT2 SPRY1 RRP1B SKP2 KMT2D BAK1 CSF1 SREBF1 WNT4 SLC25A13 NR2E1 ATG7 RRM2B ERFE MYOC SP3 KCNN4 ESR2 ACKR3 SCD GADD45A TNFRSF1A RBPJ BMPR2 COL1A2 ETV5 COX4I1 HNRNPR SUCO TASP1 NR3C1 BHLHE40 SHC1 CREM DCN PDE6B VEGFA CDK5R2 PPARA STAT3 COMMD1 ZBTB17 COLQ TRIM24 ITK SRC ASXL1 SOX9 RETNLB MAFK EIF2AK3 PTGER4 IKBKB ITGB6 ADORA2A NRIP1 FAM3B TRAF3IP2 TCF12 FZD9 PLG HIPK2 E2F4 PTEN THRB TCF4 EFEMP2 GNA11 PPARGC1A NCF1 GSR BDNF JUN E2F3 ITCH CCR2 TERF2IP ANXA2 DSP LIN9 SCARA5 NTRK2 DNASE2 VDR BSCL2 PTGER2 DBI GSK3B MYB EIF4G2 PPARGC1B MAVS TNF RPTOR IFNB1 SCARB1 LMNB1 JAK2 MAPK8IP2 PF4 BCL6 SFRP1 PKD1 GLI1 PAK2 GPD1 KIF3A PLCG2 IGF1R IQGAP2 SPARC TXNIP STAT6 KLF11 IL4 CKS2 ADAMTS12 CSF2 MFSD2A PTGS1 MKNK1 SCX TBK1 AKT1 ACACA CHUK CHEK1 GNB1 PSEN2 PTGER1 SIRT1 LDB1 APOE STK11 IRS2 NT5E ARHGAP31 FOLR1 MMP13 CLOCK NGLY1 ERBB2 MED28 IFNG FN1 JUND MYBL2 UCHL1 CDKN1B TLR9 TYROBP OLA1 E2F5 MAD2L1 ANXA7 RBL2 TCOF1 RAD21 UCP1 STAT5A SMARCA5 LRP1 RGS2 NFAT5 INSR MED13 EP400 HIF1A FFAR1 APC MED1 PTTG1 SPHK1 VCP SMAD3 RNASEH2B VHL CHADL CDK6 POR ROCK2 MAP3K5 SERPINB5 HIRA CHD7 DOT1L BAX CDH1 IRF7 PCBP1 INHBA AHR KDM2B FOS ELL2 ZMPSTE24 RAC2 FMR1 SQSTM1 FAS FGFR4 MAPK1 LEPR RECK PRNP TLR4 IL10RA TEX11 TCF7L2 DLL4 IFIH1 ELK3 NCOR2 REL SOCS1 FZD7 RCE1 ATF5 CCN2 NFYA INSIG2 TFAP2C DYRK1A KMT2A MAP2K4 BACE1 ADAMTS5 IL6ST ID2 SIRT6 EP300 E2F1 KRAS CDKN1A GATA1 ACE2

Column: mmc6.xls-Sheet0-2000-2021_QIAGEN_All_rights_reserved
Caption: in all three EGFR mutant-expressing cell lines (Figure S2 and Tables S2, S3, S4, **S5**)  Table S5. Upstream regulators identified by the ingenuity pathway analysis (IPA) of differentially expressed genes from NIH3T3 cells expressing EGFR-L858R compared to those expressing empty vector, related to Figure 2
Genes (531): ATF2 TERF2IP CNTF KLF11 VCP SGPP2 PTBP1 COMMD1 GPER1 MKNK2 IFNB1 CTNNB1 PHF12 NOX1 EP300 CHADL LTBP4 STAT5A GLI3 PTEN ZFP36 STK11 FOXO3 MYRF FGFR1 OLA1 WASHC1 FAS KAT2A LRP1 ARRB1 GATA1 NR3C2 MAFG MAPK1 DCX ZNF106 DNMT3A EIF2AK3 CCDC3 AKT1 MAT1A RBL2 FADD PPARGC1A CARM1 ADCYAP1 SEMA7A MET AK1 MYT1 RCE1 SPHK1 IL4 SOD2 AR FOXD3 BMPR2 HDAC5 PLK1 NOX4 ID2 CCNA2 VHL DEK IREB2 ARNT BDNF NFYA SQSTM1 NFE2L1 ABCB4 COP1 GADD45A IGF2BP1 FOXO4 PDE6B ESRRB TXNRD1 GNB1 HOXD11 LEF1 RAD21 WNT4 IFNG FAM3B ELL2 TEX11 SH3TC2 GCH1 MAPK9 SMAD3 DDR1 LATS2 NOSTRIN OGA KMT2D RNASEH2B TNFRSF1A P2RY2 SFRP4 SUCO ALDH1A2 MED1 SFRP1 AHR BNIP3L SIRT1 VDR NOS1 MECOM P4HB CDH1 POU2F1 GPS2 ATF4 HIF3A SOX4 KLF5 KDM2B HIF1A ACTL6A DOCK8 CD300LF FBXL5 ROCK1 SMAD7 MAPK8IP2 SPARC CHUK MLIP MKNK1 TBK1 AGTRAP CGA TOB1 TREM1 BMAL1 PTCH2 TIMP3 VAV3 RPS6KB2 ITCH TYROBP CHEK1 SMARCA5 JAK2 ACOX1 SPP1 CDH5 CNR1 WNT3 MAFF MC4R TLR4 GNAQ ROR2 INSIG2 MLXIP TAF4B TFRC SYK FOXO1 HTT EGR1 BSCL2 TP73 APH1A MYF5 IKBKG SKI MBD3 TGFBR2 RBBP8 TCF12 PPARGC1B CITED1 FOXP3 LRAT ACSS2 FUT8 KITLG CYP1A1 MEP1B JAK1 COL4A3 TNC TFF2 MLST8 HNRNPR SOX9 EMD GDF9 CREB1 HOXD10 RUVBL1 CDKN1A LIPE MAPK8 PPIF UCHL1 TP53 CCND1 CBX3 RHO MXD3 PDGFA MAP3K14 PRKACA SOX2 MRTFB TCOF1 MTOR SMTNL1 ADAM12 DCN PPARA GON4L NCF1 PRKAA2 NFATC2 BTNL2 DNASE2 BDKRB1 KLF2 EOMES DKK1 PTGER2 MSTN ITGAV TRIM24 ENG CCND3 RICTOR RGS2 IL5 VPS26B IL24 ISG15 MAPK8IP3 TET2 STEAP3 YAP1 ETV5 PLIN1 IARS1 DGCR8 ROR1 RBL1 G0S2 PLK3 NOS2 NREP CCN2 NDUFA13 NRIP1 CLOCK E2F4 MLX CHFR ARNT2 NRAS CRTAP SRC CD44 DYRK1A NR3C1 CD38 BAX HOXC8 GTF2I CYB5R4 SIRT6 ADAMTS5 HRAS NR2E1 TFAP2C THRB CSF2 EPAS1 TLR3 CDKN1B SAMSN1 CASR PLG TASP1 TGFBR1 GSK3B EGLN1 ADA TCF3 PER2 CKS2 WDFY2 AGPAT1 AGTR1 ACLY NFE2L2 CDK5 GGA3 MAP2K4 RUNX1 ELK3 NAE1 CEBPA PGF CSF1 TAF4 SERPINB5 NFAT5 THRA E2F6 GPD1 SASH1 GSR EGFR STAT1 RGS4 IFIH1 GAS2L3 WT1 CDC73 HIPK1 ATG7 PADI2 KAT5 EGR3 CREBBP PTTG1 XPA COLQ C3AR1 RPTOR LAMTOR1 PSMB11 ASXL1 STAT6 LIN9 GNB2 NTRK2 PML APC CALR SHC1 PRKCZ E2F1 ZFHX3 PTPA PSEN1 MYOC KEAP1 JUN CERS2 GADD45G PRKAA1 FOLR1 SCAP ELK1 KLF1 HOXC11 FZD7 TNFSF11 HIRA COL9A1 ID3 CDKN2A LMNB1 STAT4 RB1 SULT2B1 INSR CHD7 SPRY1 HDAC4 PAX7 PF4 PNPLA8 NCOA2 FOXF1 IKBKB MAPKAPK2 HOXC6 GLIS2 S1PR2 DES NR1I3 TICAM1 IPMK PTPRJ DBI CEBPB CKS1B PTK2 CTSS SLC25A13 PIK3R1 IFRD1 HDAC3 MAFK HSF1 COL4A1 PTGER4 FGFR2 ADORA2A ICMT PARP14 PNPT1 MYC MFGE8 PKD1 LCK SKP2 PLCB1 CREM E2F5 PPARG E2F3 LIN28A FZD9 IQGAP2 FGFR4 ARHGAP21 LCN2 TRPV4 GFI1 PTPRE EFEMP2 PSEN2 RNF11 MEF2D SETD2 RXRA LEP NLRP3 FOXM1 RRP1B RIGI IKZF1 CPT1B UCP1 ATP7B PA2G4 SPRY2 REL MYBL2 RBPJ THBS1 KLF4 MYCL INSIG1 PIM1 BRCA1 MAPK7 MCL1 OSMR ELOVL5 BAG1 TLR9 E2F8 IRS1 GLI1 MAPKAP1 INHBA KDM1A TFAM AFP MAP3K8 HOXA4 RETNLB INS LDB1 RAC1 PLAU ZMIZ2 ADAM10 ACVRL1 ELP3 HOXA11 NR1H3 PTGER1 ACTB ZBTB17 CCR1 TCF4 ATF7 PINK1 APOE GPR37L1 PRKAG3 YY1 COL1A2 CRYAB IRAK4 POLR2A PAK2 CDK5R2 GJA8 CLCN5 PLIN5 MXD1 ERBB2 LDLR PTX3 MRTFA PLAUR STIM1 POR INHA ARHGAP31 SNX6 AIP ANXA7 IL1B EP400 FMR1 RAC2 GPC1 EBF1 OGT NOTCH1 PDX1 CYP51A1 TSC2 EIF2S1 NR4A1 GNA12 NQO2 DYSF NEK7 FOS CCR2

Column: mmc7.xls-Sheet0-2000-2021_QIAGEN_All_rights_reserved
Caption: all three EGFR mutant-expressing cell lines (Figure S2 and Tables S2, S3, S4, S5, **S6**)  Table S6. Upstream regulators identified by the ingenuity pathway analysis (IPA) of differentially expressed genes from NIH3T3 cells expressing EGFR-L861Q compared to those expressing empty vector, related to Figure 2
Genes (521): AHR CNR1 DES WNT7B PRKACA TNC SYK GFI1 TCF4 EP400 PTBP1 PINK1 COP1 SKI CREB1 EMD CCN2 BRCA1 BDKRB1 FOXO3 ISG15 ATF2 MAPK8 ACOX1 SRF PRKCZ VHL CTNNB1 PPARG CPT1B SQSTM1 MAPKAPK2 IRAK4 INSR CDKN1B TRPV4 PPARGC1A POLR2A PTK2 TAF4 AKT1 MFGE8 IGF2BP1 MYOC PLIN1 HIRA COL1A2 WNT5A AGTRAP ROR1 KAT2A RAD21 SIX3 DNASE2 MYF5 NOX1 MED28 ITCH PLIN5 ELK1 FOXF1 NCF1 CRYAB HIF1A EPHA2 KLF4 E2F4 LTBP4 CAV1 PTPRJ COL4A3 CKS2 DDR1 CREBBP MAFK HTT PTGER4 TLR4 TREX1 PSMB11 SOX9 NAE1 SOX4 IL10RA MXD1 DNMT3A TEX11 ACVRL1 PLG P2RY2 SIX5 ZFP36 MBD3 UCHL1 KLHL40 GTF2I JUN KMT2D E2F6 DYRK1A ARHGAP21 CEBPA MMP13 KLF11 ENG FSHB FOXF2 TNFRSF1A MAPK1 STAT6 MXD3 HRAS TXNRD1 CLOCK HOXC11 AR RNF11 MYT1 YAP1 ZMPSTE24 COLQ MLX IKBKB FGFR1 SRC TGFBR1 SUCO NREP E2F5 NQO2 MKNK1 WNT3 STEAP3 FBXL5 FADD IFRD1 TGFBR2 NLRP3 GLI3 NOTCH1 GNA11 PDX1 AREG GPER1 IL24 EIF4G2 MED1 COMMD1 CHFR ADAM12 NOX4 HOXC8 ROCK1 DGCR8 SFRP4 VDR PDE6B TCOF1 ITGB1 DCX LRP1 E2F1 HTATIP2 SUPT5H IL1B RECK INHBA GSR FAS DIO2 CHUK MAFG IFNB1 PRKG1 EGR1 NRAS HDAC4 MAT1A JAK2 CD300LF ALDH2 RPTOR PIM1 ADORA2A TET2 SULT2B1 SGPP2 FSHR HDAC5 RBL1 TRAF3IP2 EGFR LIN28A CCND1 NR1I3 SHC1 AIP TBK1 PTTG1 KEAP1 NCOA2 TCF12 TLR3 NTRK2 ACKR3 MRTFB NR1H3 CTSS IPMK CCND3 HOXA4 SCX MYC PTGER1 CARM1 GPC1 CASR SKP2 PLCB1 MAP3K14 RIGI MYB RGS2 PTCH2 S1PR2 POR XIAP PDE3A TP73 MAP2K4 STAT3 PPIF CDC73 ACTL6A PA2G4 FOLR1 KCNN4 WT1 CALR EFEMP2 BDKRB2 ACE2 HIF3A LEF1 TFAM APC RRP1B PPARA LRAT THRA MTOR FOXP3 DSP STAT5A TASP1 TAF4B POU2F1 ZFHX3 PSEN1 PRKAA2 SMTNL1 PRNP SASH1 CD38 ARRB1 CD44 GATA1 NR2E1 PML ITGAV KCNE3 PSEN2 MEF2D BNIP3L SETD2 BDNF MYRF RBBP8 FANCC GPR17 NFE2L2 PIK3R1 SLC2A1 PNPLA8 CHEK1 HOXD10 NFE2L1 PAX7 CEBPB ABCB4 GPD1 ICMT SMARCB1 EGLN1 IKBKG THBS1 WASHC1 HOXA11 RUNX1 CSF1 APOE BMPR2 ARNT2 SIRT1 CSF2 FOXO4 UCP1 PTEN CDH5 MEX3A KAT5 HOXA10 DKK1 PAK2 FAM3B CDKN2A STK11 ARHGAP31 OGA ELP3 MAPK8IP3 CREM PER2 XPA IL5 NFIC TOPBP1 GPS2 ATP7B HIPK1 AGTR1 TTN AGER GCH1 CSF1R NFYA NACA NOS2 MRTFA RNASEH2B AFP E2F3 APH1A CYB5R4 EP300 NELFB TOB1 IRS1 ID3 CDK5R2 CCR1 ATG7 ERN1 ACTB ATF4 RETNLB RAC1 INHA ADCYAP1 ELK3 GNAQ ZMIZ2 CHD7 NRIP1 NR3C2 BAX IQGAP2 HOXD11 NEK7 E2F8 THRB PTGER2 SAMSN1 RHO RAC2 LDLR EOMES PLA2G4A ROR2 IL4 CRTAP CDKN1A STIM1 GDF9 FN1 JAK1 RB1 LAMA2 HOXC6 TLR9 PNPT1 PADI2 MAPK8IP2 ANXA7 TICAM1 NOSTRIN PHF12 IREB2 FGFR4 TAPBP CYP1A1 FOS TSC2 MAPK9 MYBL2 WNT11 RHOA HSF1 FGFR2 MET ITGB6 TP53 MSTN INSIG1 KLF5 ERBB2 CCNA2 TRIM24 G0S2 CKS1B LIN9 CBX3 TFRC SLC25A13 FOXM1 CDH1 IFNAR1 PCK1 ZBTB17 LAMTOR1 SULT1E1 CDK5 SMAD3 GON4L AGPAT1 LIPE CCR2 CHADL ARRB2 PPARD PGF MLXIP LEPR TRPV1 MYD88 CERS2 EGR3 PRKAG3 RBL2 APEX1 LATS2 CITED1 PER1 VCP LCK EFNA5 RCE1 CGA FZD7 PLAU SMARCA5 PRKAA1 OLA1 KLF15 MEF2A ID2 PF4 FGF2 FUT8 ARID1A STAT1 IFNG MAFF GNA12 RUVBL1 BMAL1 SOX2 INS SPARC FOXO1 S1PR3 RASSF1 HNRNPR SCAP RBPJ PLK3 ALDH1A2 PLAUR TFF2 FZD9 NR4A1 KDM1A WNT4 GAS2L3 GSK3B NFATC3 PLK1 KITLG ARNT GADD45G NDUFA13 HSF2 LDB1 TCF3 MAP3K8 LMNB1 OGT YY1 PAK1 NR3C1 FMR1 BACE1 EIF2AK3 FOXD3 CLEC1B SMAD7 SPP1 REL GLIS2 SPHK1 DOCK8
